Source: Rummagene, which extracts columns of genes from supplementary tables. Genes are given as human symbols even where the study used another organism, and not in the table's order.

Genes (699): PANK3 TRAF3IP3 PDK4 CNKSR1 TRIB3 IRAK2 IQCH STK35 ALPK1 NTRK1 CDK8 CSNK1E PIK3CB MATK MAP3K2 MAP4K4 AK1 MAP3K6 ACVR2A ABL1 SRMS GALK1 EPHA10 DCLK1 BMPR1A PLXNB3 DGKI MAP4K1 GCKR STKLD1 PRPS1L1 MAPK11 ULK2 PRKAA1 EPHB2 EPHA6 FCSK PACSIN1 CSNK2A2 PRKAA2 CDK9 MAP4K2 MAP2K4 LMTK1 RPS6KL1 CALM1 FLT4 MAPK13 PHKG1 PANK2 CAVIN3 PEAK3 RPS6KA2 TTC33 RIPK3 PIK3CD MERTK NAGK NRBP2 RFK IKBKE TGFBR1 MAP3K9 PAPSS2 CDK4 ZMYND8 RPS6KB2 LMTK3 NTRK3 RP2 HK2 IRAK3 TIE1 ERBB2 ROS1 MAP3K3 HIPK1 PACSIN3 MAP2K3 CALM3 ERN2 STK25 CHEK2 HUNK MAP3K14 LIMK1 PLK2 ETNK1 NUAK1 ULK1 CDK3 STK3 STK10 CERKL TNK2 GCK CSNK1A1L STK40 ALDH18A1 LYN ACVR1 EPHB3 SIK1 WNK1 EPHA1 AURKAIP1 PICK1 STK16 INSRR MAPKAPK2 ABL2 RIPK4 ROR2 SH3BP5 MAPK14 DYRK1B PIK3C2B BUB1B CKM NADK MELK MYLK RPS6KA6 MYLK3 GRK5 LCK CALM2 MPP3 DGKD PIM1 MAPK6 NME6 PEAK1 DGKG PKN2 LATS2 TYK2 TEK MASTL MOK PIP5K1C STAP1 SIK3 ALK TAOK2 MAP3K8 PSKH1 PIK3CG MST1R PIK3CA CDK13 IRAK1 PDGFRA ITPKA ETNK2 PLXNA4 TAF1L NEK4 RIOK1 PDXK TK2 NMRK1 CILK1 CDK6 PANK4 PRKCD CDC42BPA MVK SRPK3 SLAMF6 PIP4K2C FLT1 IGSF22 HCK PIP4K2B DDR1 NTRK2 PRKG1 DYRK4 SH3BP5L PLK4 SCGB2A1 TYRO3 FGR PIP5K1B GSAP GK5 STYK1 TSSK6 MAPKAPK3 MAPK10 CAMK4 PALS1 LAMTOR3 WHR1 ATM CDKL5 NEK10 STK26 STK36 PLXNA3 HGS CDK20 PSKH2 SKP2 PTK2 PRKG2 CERT1 MAST2 STK11IP CDK17 CD2 SNRK SRPK1 LY6G5B NRBP1 CSNK1D GNE FYN PACSIN2 BCKDK PRKD3 PRKACG CKMT1B PHKG2 ROR1 TESK2 MAPK3 STK33 FN3KRP NUAK2 DTYMK PBK PFKL ACVR1B MAP2K2 KSR1 HIPK2 PAK1 HASPIN FGFR3 MRC2 PIK3R3 EEF2K DAPK3 DGKA PKM AK5 XYLB NME7 GSK3B TWF2 ACVR2B CSNK1G3 MAP3K12 TESK1 NLK MAGI2 SCYL1 PKN1 PI4K2A SKAP1 EPHA8 CAMKV FGGY CDK16 AK7 PRPSAP2 TKFC CAMK1D STK32A PIP5K1A DGKE KIT CDK5 OXSR1 BRSK2 CDK14 MAP2K7 ADK PRKCZ PDK3 CSNK2A1 MTOR JAK3 EPHA5 PKMYT1 CMPK1 PDK1 GRK7 TLK1 TTK CDK19 STK24 UCK2 FGFR4 CDKL1 PLXNA2 EPHA7 CDK12 STK39 GLYCTK PRPS2 FLT3 DMPK MADD CAMK1 AXL PLK1 PRP4K TK1 NRK AURKC PRKCB PI4KB TAF1 PLXND1 PDPK1 SCYL2 STK38L MAST1 TPR IP6K3 ATR ALPK3 YES1 NEK5 PLXNA1 PDIK1L MAPK4 TRRAP COASY TWF1 PRKCI LATS1 PRAG1 IPMK EPHA2 CDK2 DNAJC6 MYLK2 MYLK4 AK8 PIK3AP1 SCYL3 CKB ARAF PDK2 CNKSR3 FRK STK32C ROCK2 ULK3 UHMK1 TNIK INSR LMTK2 PDGFRL CAMK2G LRRK1 NEK6 MAST3 CKMT2 PCM1 CSNK1G2 CASK PRKX RPS6KA5 NEK1 IP6K1 KSR2 MAP3K15 PMVK ITK NME2 PAK3 CIT PRKACB AKAP14 RBKS JAK1 NRGN AKT2 GSK3A PASK NIM1K MAP3K10 PRKD2 TPK1 SHPK KDR CDK15 RPS6KA3 GALK2 PRKCQ TRIB1 CHKA MAPK9 MAPK1 PIM3 CSF1R IRAK4 MAPK8 ADCK2 DYRK2 AKAP8 PI4KA ASB10 MAP4K3 RYK RIPK1 ERN1 PDGFRB RAF1 AKT3 STRADA CDC7 ERBB4 EPHB6 MAPKAPK5 TSSK1B ITPKB STK4 MAP3K19 PRKACA PLK3 PIP5KL1 CAMK2D RNASEL DOK1 DYRK1A LRRK2 CLK3 TNNI3K CAMK2A DAPK1 CSNK1A1 PRKCA PI4K2B EIF2AK4 PIK3R4 NME3 DGUOK GRK6 CAMKK2 RIOK3 PAK5 PGK1 PFKM WNK2 TBK1 DCAKD PANK1 PTK7 FGFR1 PAK6 ILK SGK2 LIMK2 RET MAP3K7 NME9 MPP7 MPP2 PIK3C2G NEK9 MAP3K4 SGK3 MUSK VRK1 TSKS PIK3C3 AKAP7 CDKL2 BMPR2 ITPK1 NME8 MAPK7 CSK MINK1 WNK4 NME5 ZAP70 MLKL CRIM1 DGKB FASTK SPHK2 MAP3K5 GRK1 MAPK12 STK32B UCKL1 CAMKK1 PINK1 TEX14 CDKL4 PXK IPPK MPP1 VRK2 STK17A SH3BP4 NEK7 FGFR2 CDK18 MFHAS1 CDKL3 PRPS1 GRK4 TSSK4 CDC42BPB EIF2AK1 SGK1 DCLK2 PNKP SBK1 STK38 MPP4 PLXNB2 ZC3HC1 ACVR1C ACVRL1 FN3K MAP3K20 IGFN1 AKAP8L EPHB4 NMRK2 DCK BMP2K HK3 AK3 MAP3K1 TXK ADCK5 PTCD2 TAOK1 MAK CDC42SE2 SRC NME1 LRPPRC PRPSAP1 EGFR AKAP12 MAP4K5 PRKCE IGF1R AKT1 PRKCH STRADB ATMIN STK11 DCLK3 MARK3 HIPK4 EIF2AK3 TTBK1 CAMK2B DGKH DDR2 MAGI3 MET BUB1 ERBB3 COQ8B TNK1 PIM2 WNK3 UCK1 GAK MKNK1 TSSK2 TAOK3 NEK11 TTBK2 KHK FER TEC SPHK1 CIB4 CAMK2N1 TGFBR2 CLK4 BRSK1 DAPK2 ULK4 ALPK2 PAK2 MORN1 AURKB MARK1 PLXNC1 NEK3 STAP2 MAP3K7CL GK2 HIPK3 CDK10 CAMK1G AMHR2 MAGI1 ITPKC GUK1 ROCK1 AK2 NEK2 PTK6 HKDC1 STK17B MOS BRAF PGK2 MKNK2 MAP3K13 NTPCR CLK2 DYRK3 SNX16 RPS6KC1 RIOK2 CLK1 PIP4K2A SLK CSNK1G1 PIK3C2A RPS6KA4 CDC42BPG VRK3 MAP2K5 AGK GRK3 NME4 PRKCG CHEK1 MAP2K6 TAB2 FES RPS6KB1 PRKCSH AAK1 TRIB2 IKBKB MARK4 CDK7 PFKP BTK CDK11B TSSK3 MARK2 DSTYK JAK2 PRKDC MAPK15 MAP2K1 BMPR1B SMG1 LTK BMX PTK2B RIPK2 DGKQ PLXNB1 DGKK PKLR SRPK2 GRK2 GRIP2 IKBKG RPS6KA1 MAP3K11 TPD52L3 CERK BLK FGFRL1 PAPSS1 TLK2 PNCK SIK2 WEE1 AURKA CIB1 ANKK1 EPHA4 EPHA3 DGKZ NEK8 HK1 ADPGK PKN3 GK IP6K2 PRKD1 EPHB1 EIF2AK2 CHUK SYK PAK4
Column: ADVS-11-2306027-s001.xlsx-Table_S1_Kinome_screen-gene

Genes (5): PANK4 GAPDH PANK1 PANK3 PANK2
Column: ADVS-11-2306027-s001.xlsx-Table_S4_Primer_sequences-Unnamed_1

Paper: PMC11022721
